Paper: PMC8456780 (part 3 of 10)
Gene lists read by software from the paper's tables and supplementary files (Rummagene). Names were converted to human gene symbols, whatever the organism studied; row order is not kept.

Column: mmc7.xlsx-cl9_PBM_vs_other_tissues-Supplemental_Table_6_Significantly_upregulated_genes_for_each_tissue_per_cluster_related_to_STAR_Methods_Quantification_and_Statistical_Analysis
Genes (356): AAK1, ABCB10, ABCC1, ABO, ADARB1, ADD2, ADGRG1, AGFG1, AGPAT3, AGTPBP1, AHSP, AKR1C1, AKR1C3, ALMS1, ANK1, ANKH, ANKIB1, ANKRD13D, ANKRD16, ANKRD9, APOE, ARHGAP17, ARHGAP21, ARHGEF12, ASXL2, ATM, ATMIN, ATP11B, ATP11C, ATP13A3, ATP2B4, ATP9B, AXIN1, B3GALT6, B4GALT2, BCR, BLTP1, BRD1, BSPRY, BTAF1, BTBD2, BTBD6, BTN3A2, C3orf80, C8orf88, CA1, CABIN1, CABLES1, CAPN15, CAPRIN2, CARD16, CASP8, CAVIN1, CCDC71L, CCND1, CD151, CD36, CD38, CDC14A, CDKN2C, CENPB, CEP164, CEP192, CEP250, CEP97, CHST2, CIT, CLASP2, CLEC2B, CLGN, CNNM2, CSF1, CSNK1G1, CTSH, CTU1, DBP, DDHD1, DDI2, DENND2D, DENND4A, DENND4C, DENND6A, DES, DGCR8, DMWD, DNAJA4, DSTYK, DTX3L, EHBP1L1, EIF4ENIF1, ELK4, ENG, EPC2, ERAP2, ERC1, EREG, ERLIN2, EVI5, FAM111B, FAM13A, FAM20B, FAM89A, FBXL20, FCHSD2, FHIP2A, FN3K, FNDC10, FOXK2, FRAT1, FRAT2, GABPB2, GAD1, GALNT10, GALNT6, GATD3, GCLC, GCNT1, GIGYF1, GKAP1, GLCCI1, GNA12, GOLGA3, GOLGA8B, GRTP1, GTF2IRD2, H2AC16, HAGHL, HBB, HBQ1, HECTD4, HEXD, HOMER2, HOOK1, HSH2D, HTR1F, HTT, IDE, IFIT3, IFT54, IGF1R, IL18, ILRUN, INO80D, INSR, INTS1, IPO8, ITCH, KCTD3, KDM3B, KIAA1328, KIF13A, KLF11, KLF13, KLF16, KLF9, KLHL5, KMT2B, KNTC1, LCA5, LGALS3BP, LHFPL6, LPGAT1, LRFN4, LSM14B, LTBP4, LZTS2, MAML3, MAN1A1, MAP3K4, MAP3K5, MAPK9, MARCHF8, MBD2, MCTP2, MED23, MFN1, MIB1, MICAL3, MPND, MPO, MPRIP, MSRB3, MTERF2, MTHFR, MXI1, NADK2, NAGLU, NAIP, NBL1, NCK2, NCOA1, NCOA2, NECAB1, NECTIN1, NEDD4, NEDD4L, NF1, NFATC2, NFE2L3, NFIA, NFIC, NFIX, NIN, NIPAL3, NR2F6, OPTN, P2RX5, PARP11, PARP14, PARP4, PARP9, PBX3, PDIK1L, PEX1, PHC2, PHC3, PIK3CA, PIR, PITPNA, PKLR, PLA2G12A, PLAAT4, PLEKHM2, PLXDC2, PLXND1, PMM2, PMP22, POLQ, PPFIA1, PPP2R3B, PRH1, PRKAG2, PSMB9, PTGER2, PTGR3, PTMS, PURA, PURB, RABGAP1L, RALGAPA2, RALGPS2, RANBP10, RANBP17, RANBP9, RBL1, RBM41, RBM43, RBPMS2, RFNG, RFX7, RNASE1, RNF169, RNF19A, RNPC3, RRAGD, RUFY3, RYK, RYR3, S100A10, SAMD9, SCAI, SCARB2, SCPEP1, SENP7, SESN3, SGPP1, SH3GLB2, SH3PXD2A, SIK3, SLC12A6, SLC25A21, SLC25A28, SLC25A42, SLC26A2, SLC2A4RG, SLC5A3, SLFN11, SLFN13, SOS2, SOX12, SP140L, SPG11, SPTA1, SPTBN2, ST3GAL1, ST8SIA6, STK11, STK17B, STRN, STX2, SUN2, SZT2, TAF1, TANC2, TAOK1, TASOR2, TBC1D10B, TET2, TFPI, THADA, THRA, TLE1, TMEM131, TMEM156, TMEM238, TMOD1, TMT1A, TNFSF13B, TNRC18, TPD52, TPRN, TRAK2, TRAPPC10, TRIB2, TRIM5, TRIOBP, TSLIG3C, TTC21B, TTC39C, TTL, TUBA4A, TUBB2A, TUSC1, UBN2, UBR3, UGCG, USP24, UTRN, VAV3, VEGFB, VPS50, VPS53, XAF1, YPEL3, ZBED4, ZBTB20, ZBTB24, ZC3H4, ZC3H7B, ZDHHC21, ZDHHC5, ZFPM1, ZFX, ZMIZ1, ZNF217, ZNF385D, ZNF395, ZNF439, ZNF493, ZNF507, ZNF618, ZNF652, ZNF708, ZNF850, ZNF91, ZNRF2

Column: mmc7.xlsx-cl9_ABM_vs_other_tissues-Supplemental_Table_6_Significantly_upregulated_genes_for_each_tissue_per_cluster_related_to_STAR_Methods_Quantification_and_Statistical_Analysis
Genes (468): ABCB10, ABO, ACBD5, ACOT2, ADD2, ADGRG1, ADNP2, AGPAT3, AHSP, AKR1C1, AKR1C3, AKT1, AMFR, ANK1, ANKH, ANKHD1, ANKRD9, ANXA1, ANXA2, AP1G1, APOE, APOM, AREG, ARFGEF2, ARHGAP21, ARHGEF12, ARL8A, ARMH3, ARRDC2, ARRDC3, ASB7, ATG14, ATMIN, ATOSA, ATP11B, ATP13A3, B3GALNT2, B4GALT2, BACH1, BBC3, BCL2L11, BCOR, BCR, BLTP3A, BLTP3B, BRD1, BSPRY, BTBD3, BTBD6, C17orf58, C3orf80, C8orf88, C9orf72, CA1, CA2, CABLES1, CALHM6, CAPN15, CAPRIN2, CARD16, CARM1, CAVIN1, CBX4, CCDC186, CCDC71L, CCDC88C, CCNG2, CCNT1, CD151, CD36, CD40LG, CDAN1, CDC14A, CDH1, CDK17, CDKN2C, CENATAC, CENPB, CFL2, CIB2, CLEC2B, CLIC2, CNNM2, COG3, COL18A1, CREBBP, CREBRF, CRTC3, CSF1, CSNK1E, CST7, CTSF, CTU1, CYLD, DDHD1, DDHD2, DDI2, DDIT4, DDX51, DENND3, DENND4A, DENND6A, DHRS11, DHX57, DMWD, DMXL1, DNAJA4, DSTYK, DYRK2, EHBP1L1, ELK4, ENG, EPC2, EPG5, ERCC6L, EREG, ERN1, ERO1A, FAM110D, FAM124B, FAM13A, FAM193B, FAM199X, FBRS, FBRSL1, FBXL20, FBXL3, FBXO3, FBXO33, FBXO45, FCHO2, FEM1B, FHIP2A, FN3K, FNDC10, FOXJ3, FOXK2, FOXO1, FRAT1, FURIN, GAB1, GAD1, GADD45G, GALNT10, GALNT6, GBP4, GCLC, GIGYF1, GLIPR2, GNA12, GNG2, GOLGA8A, GOLGA8B, GPR27, GRAMD4, GRTP1, GTF2IRD2, GTF3C4, H2AC13, H2AC16, H2AC6, HAUS4, HBA1, HBB, HBQ1, HECTD4, HEXD, HIP1, HIVEP1, HOMER2, HOOK1, HPS6, HSD3B7, ID2, IER5, IFIT2, IFIT3, IFITM3, IL18, ILRUN, INAFM2, INF2, INO80D, INTS1, ITCH, JAK2, JMY, KDM3A, KDM4C, KDM5D, KDM6A, KLF10, KLF11, KLF13, KLF16, KLF9, KLHDC10, KLHL24, KLHL36, KMT2B, LCA5, LGALS3BP, LPGAT1, LRRC37B, LRRC75A, LRRC8A, LTBP4, LYSMD3, LZTS2, MAP3K1, MAP3K3, MAP3K8, MAP4K3, MAPKAPK2, MBD2, MCM9, MED13, MED23, MED9, MEF2D, METTL14, MEX3C, MFSD12, MGAT4A, MOB1B, MON2, MPRIP, MSANTD3, MSRB3, MT-ATP8, MUC1, MXD1, MXD4, MXI1, MYSM1, NAA30, NADK2, NAGLU, NBL1, NECAB1, NECTIN1, NEDD4, NEDD4L, NFAT5, NFIA, NFIC, NFIX, NFKB2, NFKBIE, NINJ1, NMU, NPLOC4, NR1D2, OPTN, OSBP, OSGIN2, OTUD1, PACS2, PARP14, PAXIP1, PBX3, PDIK1L, PDXK, PELI1, PER1, PGAM5, PGM2L1, PHC2, PHC3, PHF12, PHF21A, PHLPP1, PHTF2, PIK3CA, PIK3IP1, PIR, PKD1, PKLR, PLAAT4, PLEKHM2, PLXDC2, POLQ, PPP1R12B, PPP2R5A, PPTC7, PRKAA1, PRKAB2, PRNP, PROK2, PROSER2, PRR15, PSMB9, PSTK, PTBP2, PTGR3, PTMS, PURB, PYGL, PYROXD1, RAB11FIP2, RABGAP1L, RANBP10, RANBP9, RAPGEF2, RBM34, RBM43, RC3H1, RC3H2, RELB, RFFL, RFLNB, RFNG, RNF103, RNF125, RNF169, RNF19A, RNF19B, RNF38, RPRD1B, RRAGD, RUFY2, RUFY3, RYK, RYR3, S100A10, SAP30L, SCAF8, SCARB2, SCPEP1, SDE2, SEC14L2, SECISBP2L, SELENBP1, SELENOI, SELENOO, SELENOP, SENP3, SERAC1, SERTAD2, SESN1, SETD1A, SGPP1, SH3GLB2, SIAH1, SIK3, SKIL, SLC10A4, SLC11A1, SLC12A6, SLC25A42, SLC2A4RG, SLC35D2, SLC44A4, SLC5A3, SLC66A2, SLC9D1, SMAD3, SMIM3, SNIP1, SNRK, SNX9, SOCS5, SOS2, SOX12, SPOPL, SPRY1, SPTA1, SSH2, SSX2IP, ST6GALNAC1, STEAP3, STK11, STK17B, STK35, STRN, TAB3, TADA1, TANC2, TAPT1, TET2, TET3, TFPI, TGFBRAP1, TGM2, THEMIS2, TIMM23B, TLCD4, TLE1, TLE3, TMEM238, TMOD1, TMT1A, TNFSF13B, TP53INP1, TPD52, TPRN, TRAF6, TRAPPC10, TRIB2, TRIM26, TSLIG3C, TSPAN17, TSPAN33, TSPYL4, TTC21B, TTC39C, TTC8, TUBB2A, TUSC1, U2AF1, UBE2H, ULK4, UNKL, USF3, USP38, USP6NL, UTY, VCPIP1, VEGFB, VWDE, WASHC2A, WASL, WDR90, WSB2, WWC3, XAF1, YES1, YOD1, YPEL2, YPEL3, ZBED3, ZBED4, ZBTB1, ZBTB24, ZBTB43, ZBTB8A, ZCCHC2, ZDHHC14, ZDHHC2, ZFPM1, ZNF12, ZNF136, ZNF160, ZNF217, ZNF254, ZNF267, ZNF273, ZNF35, ZNF350, ZNF385D, ZNF395, ZNF492, ZNF507, ZNF555, ZNF569, ZNF579, ZNF618, ZNF628, ZNF708, ZNF746, ZNF777, ZNF787, ZNF791, ZNF850, ZNRF2, ZRANB1, ZSCAN2, ZXDC

Column: mmc7.xlsx-cl10_eFL_vs_other_tissues-Supplemental_Table_6_Significantly_upregulated_genes_for_each_tissue_per_cluster_related_to_STAR_Methods_Quantification_and_Statistical_Analysis
Genes (80): ABCG1, ACY3, ADGRE2, ADGRG1, ARHGAP25, ARID3A, BLK, BTBD10, CCS, CD7, CHLSN, CNN2, COTL1, CSE1L, CYBB, CYTH4, CYTL1, DNMT3B, EVI2A, FAH, FCER1G, GSN, GUCY1A1, HBG2, HEMGN, HMGA2, HMGCL, HOPX, HSH2D, IGF2BP1, INKA1, ISYNA1, ITGB7, IVD, KATNB1, KDM5B, KEAP1, LCK, MAD1L1, MATK, MLC1, MN1, MRM2, MTLN, NEK6, NIF3L1, NRROS, POLR3D, PPAN, PPIL1, PRAM1, PRCD, PYCR1, QPRT, RARS1, RASAL3, RGL4, RHOBTB3, RMI2, RPS6KA4, SAMSN1, SDAD1, SERPING1, SFMBT2, SLA, SLC43A2, STING1, STN1, TADA2A, TIMP1, TMEM60, TPM2, TRAF3IP3, TRH, TYROBP, UMODL1, UNG, UTP4, VSIR, WAPL

Column: mmc7.xlsx-cl10_FBM_vs_other_tissues-Supplemental_Table_6_Significantly_upregulated_genes_for_each_tissue_per_cluster_related_to_STAR_Methods_Quantification_and_Statistical_Analysis
Genes (39): AKAP12, ALOX5AP, ARPP21, ATF3, CCL3, CCN2, CD24, CD72, CD83, CD9, CDKN1A, CLEC2D, CMTM8, CXCL8, H2BC21, H2BC5, HEXIM1, HSPA1A, HSPA1B, IER5, KLF4, LCN6, MYLIP, NFKBIB, NFKBID, NPPC, PHACTR1, POU2AF1, PPP3CC, PRTN3, RAG2, RGCC, RHOB, TAGAP, TNF, TNFAIP3, TOB1, TOB2, ZBTB10

Column: mmc7.xlsx-cl10_PBM_vs_other_tissues-Supplemental_Table_6_Significantly_upregulated_genes_for_each_tissue_per_cluster_related_to_STAR_Methods_Quantification_and_Statistical_Analysis
Genes (310): ABHD17A, AFF1, AGPAT5, AGPS, AIG1, AKR1C3, AKT1, ALDH2, ANKRD13A, ANKRD13D, ANKRD26, ANKRD44, ANXA5, AREG, ARFGEF1, ARL2, ARL4C, ASXL1, ATAD2B, ATF7IP, ATP2B4, AVEN, BAHCC1, BCL2, BCL7C, BCR, BLVRA, BRD1, BRI3, BRI3BP, BRIP1, BTBD6, BUB1B, CARS2, CASP8, CAST, CBX4, CCDC57, CCDC71L, CCNY, CENPB, CEP55, CEP97, CHD3, CHPT1, CHST11, CIITA, CISD3, CLPTM1L, CLTC, CNOT11, COPRS, CPT1A, CREBZF, CRYBG1, CSGALNACT2, CSNK1G2, CSNK2A2, CST3, CUL3, DEAF1, DENND1B, DGKZ, DLG1, DMAC2L, DOCK11, DUS1L, E2F1, ECI1, EIF4G3, ELK4, EPHB6, ERAP1, ESYT2, ETS1, ETV6, EXOSC6, FAF1, FAM228B, FAM89B, FBRSL1, FCHSD2, FKBP5, FLNB, FLT3, FRMD4B, GALNT1, GAS7, GLS, GLTP, GNA12, GNPTAB, GPSM2, GRK6, GSK3A, GTPBP6, H2AC14, H2AC16, H3C2, HDGFL2, HERC5, HEXD, HLA-DQA1, HLA-DQB1, HLA-F, HMGXB3, HOXA10, HRAS, HUWE1, ICE1, IFI27L2, IFNAR2, IL18, IMPA2, INO80D, INTS1, IRAK1, IRAK3, ITGB2, ITPR2, KCMF1, KDM1A, KIAA0930, KIAA2013, KLF13, KLF3, KMT2B, LAIR2, LENG8, LKAAEAR1, LMO2, LPGAT1, LRRC75A, MALT1, MAN1A1, MAP4, MAP4K5, MAP7, MBD2, MBD3, MDFIC, MEF2D, METRNL, MGLL, MLLT6, MME, MMP24OS, MMS22L, MPND, MPRIP, MSL2, MSRB2, MSRB3, MT-ATP8, MXD4, MYLK, MYO5C, MYO9B, N4BP1, NCK2, NCOR2, NDFIP1, NEGR1, NELFB, NFIC, NIN, NOP14, NT5DC2, NUDT8, NUMA1, NUP210, OGT, OSBP, PARP4, PAWR, PAXBP1, PCNX1, PCNX4, PDCD7, PDE4B, PDE7A, PECAM1, PHACTR4, PHC2, PHF7, PKP4, PLAAT4, PLCB1, PLD4, POGLUT3, POLE, PPP1R35, PPP6R1, PRELID2, PRKAA1, PRKX, PSMG4, PTBP3, PTGER2, PTPRA, PURA, PURB, QKI, R3HDM2, RAB22A, RALGPS2, RBL1, RBM15B, RC3H2, RCOR1, RESF1, RETREG1, RETREG2, RFLNB, RHPN1, RNASE6, RNF125, RNPEPL1, ROCK2, RPS6KA3, RPS6KA5, RRP36, RUFY1, RUFY3, RUNX2, SAMD1, SAMD9, SCAI, SCARB2, SDK2, SFT2D2, SH3GLB2, SIK3, SIPA1, SLC25A28, SLC2A4RG, SLC66A2, SLK, SMAP2, SMURF2, SORL1, SPTAN1, SSBP4, STK11, STK24, STRN, SUCNR1, SYNE3, TAF10, TAPT1, TARBP1, TASOR, TBC1D10B, TGFBRAP1, THAP12, TIMP2, TM9SF3, TMEM131, TMEM203, TMEM238, TMEM259, TNFSF13B, TNK2, TNRC18, TP53BP1, TPD52, TRAF5, TRAPPC10, TRAPPC12, TRIM24, TRIOBP, TRPM7, TSPAN3, TSPAN33, TSPOAP1, TSR3, TTL, UBAC1, UBASH3B, UBE2M, URI1, USF2, USP7, VAV3, VEGFB, VKORC1L1, VPS13A, VPS13C, XRCC2, YPEL1, YPEL3, YTHDF1, ZBED1, ZBED3, ZBED4, ZBTB20, ZBTB24, ZBTB44, ZBTB7A, ZDHHC2, ZFX, ZNF37A, ZNF439, ZNF609, ZNF639, ZNF652, ZNF704, ZNF787, ZNRF1, ZNRF2

Column: mmc7.xlsx-cl10_ABM_vs_other_tissues-Supplemental_Table_6_Significantly_upregulated_genes_for_each_tissue_per_cluster_related_to_STAR_Methods_Quantification_and_Statistical_Analysis
Genes (418): ABCC1, ABHD17A, ACBD3, ACBD5, ADAM28, ADGRE5, ADNP2, AHNAK, AHR, AIG1, AKR1C3, AKT1, ALCAM, ALDH2, AMFR, ANKRD13A, ANKRD13D, ANXA1, ANXA2, AP1G1, APC, AREG, ARFGEF1, ARHGAP26, ARID2, ARL4C, ARL8A, ASPH, ATAD2B, ATG14, ATP11B, ATP13A3, B4GALT1, BACH1, BCL3, BCL6, BCL7C, BCR, BEX2, BHLHE40, BIN2, BLTP3B, BRAF, BRD1, BRI3, BTAF1, BTBD6, CAPN7, CARMIL2, CASP8, CBX4, CBX6, CCDC71L, CCL28, CCNY, CD109, CD302, CD84, CDYL, CEBPB, CENPB, CEP85L, CFAP68, CHKB, CHP1, CHPT1, CHSY1, CIB2, CNN2, COG3, COPRS, CORO7, CPT1A, CREB3L2, CREG1, CRYGD, CSF3R, CSGALNACT2, CSNK1E, CST3, CTSW, CTSZ, CYLD, DACH1, DCTN4, DDX39B, DDX51, DENND5A, DNM2, DST, DUS1L, DUSP22, DYNC1LI2, DYRK1A, DYRK2, E2F1, EAF1, ECI1, EHBP1L1, EMID1, ENTPD4, EP300, EPG5, ERO1A, ETV6, EXOSC6, F2R, FAHD2B, FAM76B, FAM91A1, FBRSL1, FBXL20, FCHSD2, FHIP2A, FKBP5, FLNA, FLNB, FLT3, FOSL2, FOXJ3, FOXK1, FOXK2, FOXN2, FURIN, GAB2, GABARAP, GALNT1, GAS7, GATAD1, GCAT, GIGYF1, GIT1, GLTP, GNA12, GNPTAB, GOLGA8A, GPT2, GRN, GSK3A, GSR, GTPBP6, HAPSTR1, HAUS3, HBB, HIVEP1, HLA-DQA1, HLA-DQB1, HOXA10, HOXA9, HOXB2, ICOSLG, IFI27L2, IFNAR2, IL17RA, IL18, IL3RA, IL6ST, IMPA2, INAFM2, IP6K1, IRAK1, ISG20, ITGB2, JARID2, JDP2, JMY, KCMF1, KCNAB2, KCNE5, KCNK17, KDM3A, KDM6A, KLF13, KLF16, KLF3, KLF9, KLHL5, KMT2B, KMT2C, LATS2, LENG8, LIN54, LKAAEAR1, LMO2, LPGAT1, LPIN1, LRRC37B, LRRC75A, LTBP3, LYN, MAML3, MAN1A1, MAP3K2, MAP3K3, MAP3K4, MBD2, MBOAT7, MED13, MED23, MEF2D, METRNL, MEX3C, MFSD12, MGAT4A, MGAT4B, MGLL, MGRN1, MGST1, MIGA1, MOB1B, MON2, MSANTD3, MSRB3, MT-ATP8, MTA2, MTHFD1L, MTPAP, MTURN, MXD4, MXI1, MYLK, MYO5A, MYO9B, N4BP1, NAA30, NAT14, NCOA1, NDFIP1, NDRG1, NECTIN2, NEGR1, NFIC, NFIL3, NIBAN1, NIN, NPDC1, NPW, NR1D2, NR2C1, NRGN, NSMCE3, NSMF, NUDT8, NXT2, OGFRL1, OSBP, OSGIN2, OTUD1, OTULINL, PANK3, PAXBP1, PBX3, PCIF1, PCNX1, PDPR, PDXK, PDZD8, PER1, PHC2, PHC3, PHF10, PHF12, PHTF2, PIK3C2A, PIK3CA, PKD1, PLAUR, PLCB1, PLD4, PLEKHM2, POM121, PPP3R1, PRKAR2B, PRMT2IP, PTBP2, PTGER4, PTMS, QKI, R3HDM2, R3HDM4, RAB11FIP1, RAB11FIP2, RAB22A, RAB32, RAB34, RANBP9, RAPGEF1, RARA, RBL1, RBM15B, RC3H2, RCOR1, RELB, RELL1, REXO1, RFLNB, RFNG, RHOQ, RIC1, RICTOR, RLF, RNF103, RNF125, RNF166, RNF38, RPS6KA3, RRBP1, RREB1, RRP36, RTTN, RUFY2, RUNX2, RUNX3, SACS, SAMD1, SAP30L, SCARB2, SCPEP1, SDK2, SEC14L1, SELENOO, SERPINE2, SETD1A, SETD7, SFT2D2, SH2B3, SH3BP5, SH3GLB2, SHD, SIK3, SLC15A4, SLC25A28, SLC25A29, SLC2A3, SLC2A4RG, SLC66A2, SLC9A7, SLC9D1, SLK, SMAP2, SNX13, SNX9, SOCS3, SORL1, SOS2, SPARC, SPATS2L, SPPL3, SPRED2, SSBP4, STAT3, STIM1, STOM, STRADA, STRN, SUCO, SUPV3L1, SYNJ2, SYT11, TAF1, TAF10, TAPT1, TBC1D2B, TET2, TGFBRAP1, THEMIS2, TIMM23B, TIMP2, TLE3, TLK2, TMEM238, TMEM259, TMIGD2, TNFSF13B, TRAPPC10, TRIM24, TRIM8, TRPS1, TSPAN33, TSPOAP1, TSPYL4, TTC21B, TUSC1, TYROBP, UAP1, UBE2Q2, UBL3, USF3, USP12, USP36, UTY, UVRAG, VEGFB, VTI1A, WAPL, WASL, WDFY1, WHAMM, XYLT1, YPEL3, YTHDF1, ZBED3, ZBTB18, ZBTB21, ZCCHC8, ZDHHC20, ZNF107, ZNF160, ZNF395, ZNF407, ZNF43, ZNF598, ZNF618, ZNF639, ZNF652, ZNF787, ZNRF1, ZSCAN2

Column: mmc7.xlsx-cl11_eFL_vs_other_tissues-Supplemental_Table_6_Significantly_upregulated_genes_for_each_tissue_per_cluster_related_to_STAR_Methods_Quantification_and_Statistical_Analysis
Genes (42): ARHGEF3, CALCRL, CCNF, CHD7, CPT2, CTHRC1, ELP3, EMILIN1, FAM43A, FAR2, GIMAP7, H2BC15, H4C8, HBG2, HILPDA, HYAL2, IGF2BP1, IGFBP2, KIF20A, LIN28B, MACROH2A2, MANBAL, MIX23, MRM2, MTLN, MYCN, NIF3L1, NINJ2, NRROS, NUP133, PAM, PTAFR, PTGES2, PUDP, PXDN, RGS18, RNF34, SCARF1, STK38, TPM2, TRH, UCHL1

Column: mmc7.xlsx-cl11_FL_vs_other_tissues-Supplemental_Table_6_Significantly_upregulated_genes_for_each_tissue_per_cluster_related_to_STAR_Methods_Quantification_and_Statistical_Analysis
Genes (15): CXCL8, DNAJB9, GATD3, GMPR, HMGCS1, INSIG1, JAML, LDLR, LMNA, PTGS2, PTX3, RGCC, TAGAP, TIPARP, ZFP36L1

Column: mmc7.xlsx-cl11_FBM_vs_other_tissues-Supplemental_Table_6_Significantly_upregulated_genes_for_each_tissue_per_cluster_related_to_STAR_Methods_Quantification_and_Statistical_Analysis
Genes (49): AHR, BBC3, BPGM, C16orf54, CCL3, CCL3L1, CDKN1A, CREB5, EGR4, FOSL1, H2AC6, H2BC5, HEXIM1, ID3, IRF2BPL, IRS2, KDM6B, LTB, MAP9, MED31, MKNK2, MLF1, NAF1, NFATC1, NFKB1, NFKB2, NINJ1, NR4A1, NRIP3, PHLDA2, PLK3, PRR7, PRTN3, PTGS2, PTX3, RALGDS, RARA, RASGEF1B, RELB, S100A10, SERTAD1, SKIL, STK17A, TNFAIP3, TNFRSF12A, TOB1, TRIB1, TSC22D2, ZC3H12A

Column: mmc7.xlsx-cl11_PBM_vs_other_tissues-Supplemental_Table_6_Significantly_upregulated_genes_for_each_tissue_per_cluster_related_to_STAR_Methods_Quantification_and_Statistical_Analysis
Genes (350): A1BG, AAK1, ABHD17A, ABLIM1, ACADS, ADCK2, ADGRE5, AFF1, AGPAT5, AGTRAP, AHNAK, AIG1, AKNA, AKR1C3, AKT1, AKT3, ALCAM, ALPK1, AMFR, ANKRD13A, ANKRD13D, ANKRD39, ANKRD44, ANXA1, AREG, ARFGEF1, ARHGAP21, ARHGAP22, ARHGAP35, ARL8A, ATL3, ATP2B4, ATP8B4, AUTS2, AVEN, AVP, B4GALT6, BACH1, BAHCC1, BCL2, BCR, BICD2, BLTP1, BLVRB, BOD1, BRD1, BSPRY, C11orf68, C3orf80, CAMKK2, CAPN7, CASP8, CAST, CBL, CCDC71L, CD109, CD38, CDKN2C, CEBPA, CENPB, CEP164, CEP192, CEP55, CEP97, CERK, CHML, CHPT1, CIT, CITED4, CLDN10, CLIP1, CLPTM1L, CLTC, COPRS, CPA3, CPLANE1, CPT1A, CRHBP, CRYBG1, CSGALNACT2, CSNK2A2, CTDSPL, CTSZ, CXCR4, CYFIP1, CYFIP2, CYTH1, DDHD1, DEAF1, DGAT1, DNASE2, DPYSL2, DSG2, DST, DUS1L, E2F1, E2F8, ECPAS, EID2, ELK4, EMID1, ENTR1, EPC2, EPHB6, ERAP1, ERC1, EREG, ESYT2, FAM111B, FAM120A, FAM89B, FBRSL1, FBXW11, FCHSD2, FHIP2A, FHL1, FLNA, FLNB, FLT3, FOXJ3, FOXN2, FRYL, GCNT1, GNA12, GNPTG, GOLGA8A, GOLGA8B, GSK3A, GTPBP6, GUCY1B1, H2AC16, HERC5, HEXD, HLA-F, IFI27L2, IFI35, IFI44, IFNAR2, INCENP, INTS1, IQGAP3, IRAK1, ITPR2, JAK3, JAKMIP2, JMJD8, KCMF1, KIAA0930, KIAA2013, KIT, KLF13, KLF9, KLHL5, KMT2B, KMT5A, KRT18, LAIR2, LCORL, LGALS3BP, LKAAEAR1, LNPEP, LPGAT1, LPP, LRCH3, LRRC75A, LTBP3, MAN1A1, MAP1A, MAP3K4, MAP4, MARK2, MBD2, MED12L, MGAT4B, MGLL, MIB1, MLH3, MPND, MPRIP, MSRB3, MT-ATP8, MT-ND6, MTA2, MTURN, MXD4, MYO18A, MYO5C, MYO9B, NAALADL1, NAIP, NBL1, NCK2, NCOA1, NCOR2, NEDD4, NELFB, NF1, NFIC, NFIX, NIBAN1, NIN, NME3, NPDC1, NPW, NSMCE3, NT5DC2, NT5M, NUDT8, NUP214, OGT, OPTN, ORAI1, OSBP, PACS1, PAG1, PAQR4, PARP4, PARP9, PAWR, PCNX1, PCNX4, PDE4B, PHACTR2, PHC2, PHF7, PKP4, PLCB1, PLEKHA3, PLEKHM2, POGLUT3, POLQ, PPP2R3B, PRH1, PRKAR2B, PRKCH, PROM1, PRRG4, PTGER2, PTMS, PURA, PURB, QKI, R3HDM2, RAB27A, RALGPS2, RANBP9, RBL1, RCOR1, RETREG2, RFNG, RHPN1, RNF125, RNF169, RNPEPL1, ROCK2, RRAGD, RRP36, RUFY2, S100A10, SAMD1, SAPCD2, SCAI, SFT2D2, SH3GLB2, SIK3, SLC16A7, SLC25A28, SLC25A29, SLC2A4RG, SLC36A4, SLC66A2, SLC71A2, SLCO3A1, SLFN13, SMAD1, SMAP2, SMIM10, SORBS3, SOS1, SOS2, SOX12, SPARC, SPATS2L, SPG11, SPTAN1, SQOR, ST8SIA6, STK11, SV2A, SVIL, SYNRG, TAOK1, TAP1, TASOR2, TBC1D1, TBC1D10B, TFEC, TGFBRAP1, THAP12, TIMP2, TMEM131, TMEM203, TMEM238, TMEM44, TMEM65, TMT1A, TPD52, TRAF5, TRAPPC10, TRAPPC12, TRIM14, TRIM25, TRIOBP, TRPS1, TSPAN33, TSR3, TTC39C, TTL, UBL3, UBR2, USF3, USP7, VAV3, VEGFB, VKORC1L1, VPREB1, VPS13C, VSIG10, WASHC2C, WDR62, XAF1, XPO6, YPEL1, YPEL3, ZBED3, ZBTB7A, ZDHHC2, ZEB1, ZFX, ZMAT1, ZNF280D, ZNF37A, ZNF439, ZNF519, ZNF639, ZNF652, ZNF664, ZNF704, ZNF787, ZNF91

Column: mmc7.xlsx-cl11_ABM_vs_other_tissues-Supplemental_Table_6_Significantly_upregulated_genes_for_each_tissue_per_cluster_related_to_STAR_Methods_Quantification_and_Statistical_Analysis
Genes (411): ABHD17A, ABHD17C, ACBD3, ACSM3, ADGRE5, ADNP2, AGO4, AHNAK, AKR1C3, AKT1, ALCAM, AMFR, ANKHD1, ANKRD13D, ANXA1, ANXA2, AP1G1, AREG, ARHGAP21, ARID2, ARL8A, ARMH3, ARRDC2, ATAD2B, ATG14, ATOSA, ATP11B, ATP13A3, AVEN, AVP, B4GALT1, BACH1, BCL3, BCL6, BCOR, BCR, BEX1, BEX5, BHLHE40, BIRC3, BLTP3B, BPNT2, BRD1, BRF1, BSPRY, BTBD2, BTBD6, C8orf88, C9orf72, CABLES1, CAPN2, CARM1, CASD1, CASP10, CASP8, CAST, CBX4, CCDC71L, CCL28, CCNE2, CCNT1, CD109, CD151, CDADC1, CDK17, CDKN2C, CENPB, CHKB, CHP1, CHPT1, CHRM3, CHSY1, CISH, CLIP1, CLU, CNOT11, COG3, CREBBP, CREBRF, CRHBP, CSGALNACT2, CSNK1E, CSNK2A2, CTDSPL, CTU1, CXCR4, CYTH1, DDHD2, DDX51, DENND11, DENND5A, DENND6A, DGAT1, DGKE, DMXL1, DNM2, DOT1L, DST, DSTYK, DUS1L, DVL3, DYNLL2, DYRK1A, E2F1, EDRF1, EID2, EMID1, EPC2, EREG, ERO1A, FAM168B, FAM193A, FAM91A1, FBRS, FBXO33, FERRY3, FHIP2A, FHL1, FLNA, FMR1, FOSL2, FOXK2, FURIN, FZR1, GAB2, GABARAP, GBP2, GLTP, GNA12, GNA13, GOLGA8A, GOLGA8B, GPR27, GSK3A, GTF2IRD2, GTF3C4, GTPBP6, H2AC16, HAPSTR1, HAUS3, HBB, HECTD4, HIVEP1, HLA-DQB1, HLA-F, HOXA6, HYCC2, IER5, IFI27L2, IL6ST, ILRUN, INAFM2, INO80, INO80D, IP6K1, IRAK1, IRF9, ITGA9, JDP2, JMJD8, JMY, JOSD1, KCMF1, KDM3A, KIAA0232, KLF13, KLF16, KLF7, KLF9, KLHL24, KMT2B, KMT5A, KRT18, LATS2, LIN54, LPGAT1, LRRC37B, LRRC75A, MAML3, MAP3K1, MAP3K2, MAP3K3, MAPK9, MAPKAPK2, MBD2, MCTP2, MED12L, MED13, MED23, MED9, MEF2D, METRNL, METTL14, MEX3C, MGAT4A, MGAT4B, MGLL, MGRN1, MPRIP, MSANTD3, MT-ATP8, MTURN, MXD1, MXD4, MXI1, MYCN, MYO5A, MYO5C, N4BP2L1, NAALADL1, NBL1, NECAP1, NEDD4L, NFIC, NFIL3, NFKB1, NFKB2, NFKBIE, NIBAN1, NPDC1, NPLOC4, NR1D2, NSMCE3, NT5M, NUP153, OGFRL1, OPA1, OPTN, OSBP, OSGIN2, OSM, PACS1, PACS2, PANK3, PBX3, PCDH9, PDE4D, PER1, PER2, PFKFB3, PGAM5, PHC2, PHC3, PHF12, PKD1, PLCB1, PLEKHA2, PLEKHA3, PLEKHM2, PLOD2, PLXDC2, POLK, POLQ, POM121, POM121C, PPM1A, PPP2R2D, PPP3R1, PPP6R3, PRKAR2B, PRKCH, PRKX, PRNP, PTBP2, PTMS, PURB, QKI, R3HDM2, R3HDM4, RAB11FIP2, RAB21, RALGDS, RANBP9, RAP2B, RBM15B, RBM34, RBM38, RC3H2, RCOR1, RELB, RELL1, RETREG2, RFFL, RFNG, RFX2, RHOQ, RIN3, RLF, RNF103, RNF125, RNF166, RNF169, RNF19A, RNF38, RNPC3, RNPEPL1, RRP36, RTTN, RUFY2, S100A10, SAMD1, SELENOO, SERAC1, SETD7, SFT2D2, SH3GLB2, SIK3, SKI, SKIL, SLC2A3, SLC2A4RG, SLC35E1, SLC66A2, SLC6A6, SLC7A5, SLC9D1, SMAD1, SMAP2, SMG6, SMOX, SNRK, SNX9, SOCS1, SOCS3, SOS2, SP2, SPARC, SPATS2L, SPNS2, SPRED2, SPRY1, SSH2, SSX2IP, ST3GAL1, ST8SIA6, STK24, STRADA, STRN, STX12, SULT1A1, SYNJ2, TAMALIN, TAPT1, TASOR2, TBC1D1, TET2, TGFBRAP1, THAP12, THEMIS2, TIMP2, TLE3, TLK2, TMEM238, TMEM98, TP53BP2, TPD52, TRAF3, TRAPPC10, TRPS1, TSPAN33, TSPYL4, TTC21B, TUSC1, TWSG1, UBE2H, UBE2Q2, UHMK1, ULK4, USF3, USP12, USP36, USP46, USP6NL, USP7, UTY, VAV3, VCPIP1, VEGFB, VTI1A, WASL, WDFY1, WHAMM, WWC3, XRN1, YES1, YTHDF1, ZBED3, ZBTB21, ZBTB43, ZBTB8A, ZDHHC2, ZFAND2A, ZFP1, ZFP91, ZNF12, ZNF136, ZNF217, ZNF219, ZNF254, ZNF267, ZNF350, ZNF395, ZNF506, ZNF598, ZNF639, ZNF652, ZNF669, ZNF708, ZNF787, ZNF91, ZRANB1

Column: mmc7.xlsx-cl12_eFL_vs_other_tissues-Supplemental_Table_6_Significantly_upregulated_genes_for_each_tissue_per_cluster_related_to_STAR_Methods_Quantification_and_Statistical_Analysis
Genes (51): ACTL6A, AIFM1, ANAPC13, ARHGAP25, BANK1, C14orf119, CASP8AP2, CCDC137, CCDC167, CD200, CD3E, CD7, CLNK, CMTR2, DBN1, FAM43A, GMNN, H4C5, HACD3, HBA2, HBG2, HLX, IGF2BP1, INKA1, IRF8, ITGB7, IWS1, JPT1, LCK, LY86, MAT2B, MCM2, MCM6, MFAP1, MRM2, NEK6, NUP37, NUP62, PCNA, POMC, POU2F2, RPA1, RPS6KA1, RUNX3, SLA, SNRNP40, TMEM107, TMEM273, UNG, WDR74, WDR77

Column: mmc7.xlsx-cl12_FL_vs_other_tissues-Supplemental_Table_6_Significantly_upregulated_genes_for_each_tissue_per_cluster_related_to_STAR_Methods_Quantification_and_Statistical_Analysis
Genes (16): ARL4A, DDIT3, DLK1, DUSP10, GATA2, H2AC8, H2BC21, HPGDS, HSPA1A, KLF4, LMNA, MFAP4, RGCC, RGS2, SDF2L1, TIPARP

Column: mmc7.xlsx-cl12_FBM_vs_other_tissues-Supplemental_Table_6_Significantly_upregulated_genes_for_each_tissue_per_cluster_related_to_STAR_Methods_Quantification_and_Statistical_Analysis
Genes (27): ADGRE5, ATF3, ATP2C1, CCL3, CCL3L1, CD83, CXCL8, DUSP2, KLF4, LMNA, MAFF, MAPK6, MPO, MYLIP, NINJ1, PRTN3, PRXL2C, RAB11FIP1, RASGEF1B, RGCC, SERTAD1, SKIL, SLC25A33, TAGAP, TIPARP, TNFAIP3, ZNF791

Column: mmc7.xlsx-cl12_PBM_vs_other_tissues-Supplemental_Table_6_Significantly_upregulated_genes_for_each_tissue_per_cluster_related_to_STAR_Methods_Quantification_and_Statistical_Analysis
Genes (166): A1BG, ABHD17A, ABLIM1, ADNP, AFF1, AHNAK, AKR1C3, ANKRD13D, ANKRD44, ANXA1, ANXA5, AREG, ARFGEF1, ARL4C, BCL7C, BCR, BRD1, BRI3, CAST, CCNY, CD81, CDK13, CDKN2D, CHD3, COBLL1, COPRS, CPNE3, CPT1A, CREBZF, CSNK1G2, CSNK2A2, CTDNEP1, CTDSP1, CTSZ, CUL3, CXCR4, CYFIP2, CYLD, DNAJC21, DNTT, DPPA4, DTNBP1, ECI1, EFCAB14, EIF3B, EMB, EPHB6, ETV6, EXOSC6, FAM89B, FHL1, FKBP5, FLT3, FRMD4B, GALNT1, GATAD1, GLRX5, GLS, GRK2, H1-4, H2AC20, H2AC25, HEBP2, HLA-DQB1, HNRNPL, IL18, IMPA2, ITPR2, JARID2, KDM1A, KLF13, KPNA4, LNPEP, LPGAT1, MAN1A1, MAP2K2, MAP4, MAP4K4, MAP7, MAT2A, MAZ, MBD2, MBP, METRNL, MGLL, MME, MMP24OS, MOB1B, MPO, MSRB3, MT-ATP8, MT-ND6, MTURN, MXD4, MYO9B, NIN, NKAPD1, NPDC1, NUMA1, NUP214, PADI4, PAWR, PDCD7, PHKB, PLAAT4, PLCB1, PLEKHO1, PPP1R14B, PPP6R1, PRPF8, PTMS, PTPRA, QKI, R3HDM2, RABL6, RBM38, RFLNB, RNF125, RNF19A, RNPEPL1, RSRC1, S100A11, S100A6, SAMD1, SAP30, SCAI, SEPTIN1, SIPA1, SMAP2, SMARCE1, SPAG9, STK17B, STRBP, STUB1, STXBP3, SUN2, SUZ12, TAF10, TCEA2, TGFBRAP1, THAP12, TLK1, TM9SF3, TNFSF13B, TRAF5, TRIM56, TSPAN3, TSPO, TXNL4A, UBE2M, UBE2S, UBTF, URI1, USF2, USP34, UTRN, VAV3, VPS13C, VPS36, XAF1, YPEL3, ZBTB20, ZBTB7A, ZMYM4, ZNF787, ZNRF1

Column: mmc7.xlsx-cl12_ABM_vs_other_tissues-Supplemental_Table_6_Significantly_upregulated_genes_for_each_tissue_per_cluster_related_to_STAR_Methods_Quantification_and_Statistical_Analysis
Genes (199): ADNP2, AHNAK, AKT1, ALCAM, ALDH1A1, ALYREF, ANXA1, AREG, ARID5A, ARL8A, ARRDC2, ARRDC3, ASXL1, AVP, BAG4, BCL3, BCL6, BCR, BEX1, BHLHE40, BRF1, BRI3, BSPRY, BTG3, C1orf21, CALHM6, CALN1, CASP2, CCNY, CD81, CDC42SE2, CDKN1B, CDKN2D, CEBPB, CHPT1, CHST11, CISH, CKAP2, CLEC2B, COG3, CPT1A, CRHBP, CRYGD, CSF3R, CSGALNACT2, CSNK1E, CSNK1G2, CSNK2A2, CXCR4, CYLD, DUS1L, DYNLL2, EMID1, EREG, EVA1B, EXOSC6, FAM117A, FBRS, FHL1, FOSL2, FURIN, GALNT1, GLRX5, GNA12, GRK2, GTPBP6, H2AC25, HAPSTR1, HBB, HDGFL3, HLA-F, HNRNPL, HOXB2, HOXB4, ID1, IER5, IFI27L2, IFI6, IL18, IMPA2, INAFM2, INO80, INO80D, IRAK3, IRF9, JMY, KCMF1, KLF13, KLF9, KMT5A, KRT18, LATS2, LRRC37B, LRRC75A, MAFF, MAP3K8, MAPKAPK2, MBD2, MED13, MED23, MEX3C, MGAT4A, MGLL, MGST1, MPRIP, MSANTD3, MSRB3, MT-ATP8, MTURN, MXD1, MXD4, MYO5C, NAMPT, NBL1, NFIC, NFKBIE, NFKBIZ, NPDC1, NR1D2, NUP153, OGFRL1, OPA1, OPTN, OSBP, OSGIN2, PCIF1, PDZD8, PER1, PHACTR2, PHC2, PLCB1, PLEKHA3, PLEKHM2, PPP3R1, PTAR1, PTMS, QKI, R3HDM4, RAB21, RAB32, RALGDS, RANBP9, RBM38, RC3H2, RELB, RFLNB, RICTOR, RIOK3, RNF169, SAP30, SEC14L1, SERPINE2, SETD7, SH3GLB2, SKIL, SLC2A3, SLC2A4RG, SLC35D2, SLC66A2, SLK, SMIM3, SOCS3, SOD2, SPARC, SPPL2B, SSH2, SYAP1, TAF1, TAF10, TAPT1, THEMIS2, TLK2, TMEM238, TNFRSF14, TP53INP1, TRAPPC10, TRIM24, TRIM8, TRPS1, TSPAN33, UBALD2, UBE2M, UIMC1, USF3, USP12, USP36, USP7, UTY, VCPIP1, VEGFB, VTI1A, WHAMM, ZBED3, ZBTB21, ZBTB8A, ZNF639, ZNF652, ZNF787, ZNF880

Column: mmc7.xlsx-cl13_eFL_vs_other_tissues-Supplemental_Table_6_Significantly_upregulated_genes_for_each_tissue_per_cluster_related_to_STAR_Methods_Quantification_and_Statistical_Analysis
Genes (79): AARS1, AKAP19, ALDH1B1, ARHGAP18, ARHGEF39, BEX1, CACNA2D3, CCDC71, CDIP1, CHAC2, CHD7, CSTF1, CTPS1, CTU2, DHRS9, DOK1, EEF2KMT, EMILIN1, FADD, FAR2, FCER1G, FNTB, FUT8, FYB1, GFI1B, GINS2, GOLM1, GSN, HBG2, HILPDA, HPDL, HPGD, HYAL2, IGF2BP1, IGF2BP3, IGFBP2, INKA1, ITGA2B, KCNK6, LIN28B, MANBAL, MECOM, MED11, MEIS2, MIX23, MRM2, MRPL39, MSRB1, MT1X, MTERF3, MTLN, MYBL2, NEFH, NICOL1, NIF3L1, NINJ2, PDLIM5, PDLIM7, PECAM1, PHF23, PRSS21, PRTFDC1, PTPN18, REEP4, RFC3, RGS18, RHOC, S100A11, SAMSN1, SLA, SLC18A2, SPC25, STXBP5, STXBP6, SUSD3, TSLIG3A, UBL4A, UNC50, ZC3HC1

Column: mmc7.xlsx-cl13_FL_vs_other_tissues-Supplemental_Table_6_Significantly_upregulated_genes_for_each_tissue_per_cluster_related_to_STAR_Methods_Quantification_and_Statistical_Analysis
Genes (12): BTG2, CXCL2, CXCL3, CXCL8, DDIT3, DLK1, DUSP10, DUSP2, GADD45B, KLF10, MAFF, RGS2

Column: mmc7.xlsx-cl13_FBM_vs_other_tissues-Supplemental_Table_6_Significantly_upregulated_genes_for_each_tissue_per_cluster_related_to_STAR_Methods_Quantification_and_Statistical_Analysis
Genes (36): ANXA1, ARRDC3, ATP1B1, BTG2, CD79B, CD83, CLC, CSRNP1, CXCL8, DUSP6, GADD45B, GATD3, HSPA1B, ID1, ID2, KLF10, KLF2, KLF4, LMNA, MFGE8, MPO, NFKB1, PLCG2, PPP1R15B, PRTN3, RAB11FIP1, RGCC, RGS1, RGS2, RHOB, SERTAD1, SKIL, ST3GAL4, TIPARP, TMEM67, TNFAIP3
